Gene lists read by software from the paper's tables and supplementary files (Rummagene). Names were converted to human gene symbols, whatever the organism studied; row order is not kept.

Genes (16): ABCD2 HSPA9 PRDX6 VDAC2 ALDOA IDH3A GFAP ANXA3 PRDX5 IVD STMN1 SDHA CALR UBE2N ZUP1 SYN2
Column: neurolint-16-00040.nxml-Table_A2-Protein_ID

Paper: PMC11130914
